Paper: PMC3560207
Gene lists read by software from the paper's tables and supplementary files (Rummagene). Names were converted to human gene symbols, whatever the organism studied; row order is not kept.

Column: 1471-2164-13-732-S3.doc-0-Common_Name
Caption: were up-regulated in the cluster. Mir-146a is considered to function as a tumor suppressor [**3**]  Additional file 3Genes involved in molecular mechanisms of DNA damage response via BRCA1 and BRCA2. The genes listed refer to Roy et al. [34]  Click here for file
Genes (16): ATM ATR BRCA1 BRIP1 CHEK1 CHEK2 H2AX MDC1 MRE11 PALB2 RAD50 RAD51 RAD52 RNF8 TOPBP1 UIMC1

Column: 1471-2164-13-732-S3.doc-0-Gene_Symbol
Genes (18): ABRAXAS1 ATM ATR BRCA1 BRIP1 CHEK1 CHEK2 H2AX MRE11 NBN PALB2 RAD50 RAD51 RAD52 RBBP8 RNF8 TOPBP1 UIMC1
